Gene lists read by software from the paper's tables and supplementary files (Rummagene). Names were converted to human gene symbols, whatever the organism studied; row order is not kept.

Genes (24): ABCB1 AHR CYP1A1 CYP2C19 CYP2C8 CYP2C9 CYP2D6 CYP3A4 CYP3A5 EGFR EPHX1 ERCC2 EZH1 EZH2 GSTM1 GSTT1 MBD2 MBD4 MBD5 MTHFR TP53 VEGFA XRCC1 XRCC3
Column: Table1.docx-0-Supplementary_Table_1_General_information_about_the_genes_and_variants_of_a_single_nucleotide_considered_in_present_study_and_population_minor_allele_frequencies_1

Genes (18): ACKR1 ARHGEF1 CUBN DRC4 FAR2 HERC2 MCM6 MYO18B PARD3 RALGAPA1 RNF144A RNF41 SLC24A5 SLC45A2 THRAP3 TLR1 WT1 ZNF668
Column: Table1.docx-1-Gene

Genes (23): ABCB1 AHR CYP1A1 CYP2C19 CYP2C8 CYP2C9 CYP2D6 CYP3A4 CYP3A5 EGFR EPHX1 ERCC2 EZH1 EZH2 MBD2 MBD4 MBD5 MGMT MTHFR TP53 VEGFA XRCC1 XRCC3
Column: Table1.docx-3-Gene

Paper: PMC11472837
